Gene lists read by software from the paper's tables and supplementary files (Rummagene). Names were converted to human gene symbols, whatever the organism studied; row order is not kept.

Genes (5): ALDH1B1 ALDH1A1 ALDH1L1 ALDH1A2 ALDH1A3
Column: oncotarget-07-25340.nxml--Unnamed_0
Caption: been stratified by HER2 status to determine who might benefit from targeted therapy (Table **1**)  The Hazard ratio (HR) of ALDH1 isoenzymes in HER2-negative and HER2-positive GC patientsALDH1A1ALDH1A2ALDH1A3ALDH1B1ALDH1L1

Paper: PMC5041908
